Gene lists read by software from the paper's tables and supplementary files (Rummagene). Names were converted to human gene symbols, whatever the organism studied; row order is not kept.

Genes (6): C3, C7, C2, C6, C5, C4A
Column: 41467_2024_50215_MOESM1_ESM.pdf-8-Length; 41467_2024_50215_MOESM1_ESM.pdf-20-Length; 41467_2024_50215_MOESM1_ESM.pdf-25-Length

Paper: PMC11239856
